Paper: PMC5415759
Source: Rummagene, which extracts columns of genes from supplementary tables. Genes are given as human symbols even where the study used another organism, and not in the table's order.

Column: 12931_2017_Article_525.nxml--Unnamed_3
Caption: were further extracted from the gel and the proteins identified by mass spectrometry (Table **2**)  Proteins differentially expressed between COPDLvs COPDNand COPDLvs C groupsProtein symbolALBUHSPB1CRYABDOT1LMYL1TNNT1MYOZ1
Genes (6): CRYAB DOT1L HSPB1 MYL1 MYOZ1 TNNT1
